Gene lists read by software from the paper's tables and supplementary files (Rummagene). Names were converted to human gene symbols, whatever the organism studied; row order is not kept.

Genes (450): SP7 PILRB ELOVL7 ECE1 CCDC88C STIL CYP4Z1 BSN NASP FAM167A SLF1 PPP2R2A SFR1 SLC25A20 ATP5MK NSF ZFTRAF1 C22orf23 COL7A1 CGREF1 IGFBP5 DDX59 CAMSAP2 C1QA NDUFAF3 TGOLN2 PREB PFDN1 WARS2 COL5A2 P4HTM HBEGF LATS1 MAST2 PRICKLE1 SRP19 HSPA12A RFTN2 TMEM167A C3orf62 SUPT3H ZNF705B IKZF4 HINT3 C8orf82 TRIOBP TIMM9 FAM117B AS3MT IP6K2 PAX6 LCORL RAET1E SPCS1 FBXW11 PRR23D1 ZC3H6 XRCC4 CFAP57 GINM1 PCBP4 ENTREP3 SPRY2 NCAPG NUP43 DST STIMATE-MUSTN1 ANKRD36B GATA4 COMMD3 ICA1L RASL11B CCDC43 VAX1 EDEM2 KIFC2 MADD DEFB103B ALX1 LRRC37A UNK NAXD PI4KA ARF1 NUAK1 CDKN2B FBXW10B TRIM4 PRDM16 UBE2L3 RPL6 FOXH1 NEURL1 FAM13A DNMT3B RELN KIF14 GLYCTK CRY2 GALR3 ARMC3 TRIM46 DAB1 FAM171A2 PGAP1 SCFD2 HMGA2 SNX24 FAM53B ZCWPW1 GIP RP1L1 DALRD3 FOXP1 ELP4 MDK EMILIN1 NCOA6 CTSO TSC22D4 NPFF CCDC150 WWP2 VSTM4 NISCH ZAN RAPSN ARHGAP27 LAMB2 ADAM11 FNIP2 H1-0 IL34 FZD3 MDH1 PRR13 SNAP29 AMT COL2A1 ADAP2 PRICKLE2 BLK OTOGL HSPD1 SLC6A15 APOC1 TMEM214 AAAS PLCD3 KIAA1755 DOCK9 ALDH1A2 ARB2A GCAT MICAL2 PRR30 SFRP1 RPS26 FAM170B PRTG ANKRD36 XRN1 IQCE PTPN1 STK17B COMMD7 OST4 FANCC SLC47A1 SUOX PLK3 SPECC1 ARL6IP4 CMPK1 BNIP3L WDR6 ZBTB4 DEFB4A MRPS34 NDUFS5 DHRS7 PPP2R3A STX6 BCAN SALL1 BPIFB1 CCDC3 SPAG17 RUNX2 SRA1 SNF8 KPNA2 ITIH3 UBE2Z COL26A1 LGALS9B SLC35F6 KIAA0586 SVEP1 TRIP11 AMBRA1 ARID1B PLEKHM1 ALPK1 PTCH1 FMNL1 ENO4 PSMD6 CYP46A1 FRMPD2 MRPS35 PCMT1 YDJC QRICH1 MAPRE3 BUD31 ERBB3 EXOC3L4 YPEL3 CAMTA1 IER5 TMEM89 RBM23 REEP5 GNL3 MAP1LC3A SEMA3G ARHGEF2 SLC36A1 STH MAFF SSH2 ST7L CAPZA1 SLC6A7 FGFRL1 AP1S1 CAMK2N2 WNT3A SPAG11B HAUS4 KRT6A AHCY PROSER3 FBXO16 SHTN1 UBE2U PRDM5 CORO1C CHIC2 SHISA5 CSK FOXD2 CCDC91 MSRA EIF3L USP46 PRAG1 IPO13 HSD3B2 EXOSC2 HDDC2 PTPRZ1 PBRM1 VWA5B2 CRHR1 FEN1 ATXN2L USP19 BORCS7 ABLIM3 GJC1 RALGPS1 MED15 PTMS GPX1 SOX7 CNTN2 DEFB107B TARBP2 HEY2 TAF5 MICALL1 EFCAB5 WBP1L AMZ1 KANSL1 UNKL ECH1 ANKRD13B OGFOD2 DRC11 PHF7 SPPL2C CDC25A NYAP1 TBC1D30 TRAP1 FBXW12 SCAMP2 MACF1 TTLL10 GYPA CENPA HSPB6 ASH1L ZNF475 LHPP GULP1 MTMR9 CIMIP7 FOXE3 MTHFSD KMT2E ZIC4 STRBP RAB5B MYO18A C17orf58 PLS1 RNF7 LINC02210-CRHR1 MAP3K12 ANO2 MOV10 ATF7 RCN1 DAG1 DPYSL5 RAET1G MLLT10 THBS1 FRMD4B ACIN1 XRCC5 ERI1 CUX1 B4GALT4 GBA1 ZDHHC8 EIF2AK4 PRMT5 IHO1 ZNF286A DAAM1 TCTA DNAJC27 SEMA4G TFR2 MBD5 PKDCC ITGB7 ATP5MC2 SLCO1A2 SFXN2 GIT1 TNKS UQCRC1 CENPW TAB2 ANKRD54 ROBO2 UQCC1 NCK1 FADS1 LRP4 UBE2V1 CCNK ZIC1 CDK5RAP1 FMNL2 NCKIPSD MST1 WDR12 PPID TRMT11 NDUFC1 SLC6A20 NR3C2 PGM1 NPAS1 ITIH4 HARBI1 ARL14EP ATXN7 ERVMER34-1 MEIOC PROCR CCDC172 XKR6 ATP5MC1 MAPK8IP3 STRN ZSWIM2 TRIM16 CPAMD8 FAM120B FOXC2 CELF1 RUSC1 HSPE1 EFTUD2 AJUBA PRKAR2A PIANP MSRB3 PNMA2 ZBTB16 EME2 GNA12 ITIH1 KATNA1 PPM1M MAPT TFDP2 RASGRF2 EIF4G3 ARL3 CYP26B1 ACKR3 ULBP2 ARIH2 TRMU ABHD1 SERPINB1 TANGO6 DDB2 NAA25 CDCA2 ARL17B SPRYD3 CDC27 EML2 EMX2 SP1 CNGA3 MTRFR SCUBE1 DBF4B RSPO3 AMHR2 ERCC8 VCAN TPD52L1 CORO6 CELA3A PITPNM2 SEM1 DAD1 UGP2
Column: 41467_2023_43567_MOESM3_ESM.xlsx-S1-Unnamed_1; 41467_2023_43567_MOESM5_ESM.xlsx-Fig_5_b-Fig_5_B_Positional_enrichment_in_FUMA
Caption: represented 318 non-redundant genes, 157 genes for CT and 86 genes for NDI (Table **S1)**  Supplementary Tables

Genes (450): CTSO ZCWPW1 HSD3B2 OST4 DST RASGRF2 CELF1 NASP MST1 RCN1 STK17B AHCY BSN DDX59 EFTUD2 PHF7 EMX2 PROSER3 FEN1 FAM117B FAM171A2 SHISA5 CMPK1 ARF1 RAET1E GBA1 TIMM9 KIF14 SFRP1 TFR2 AMZ1 LRP4 SRP19 PNMA2 ZIC4 HSPE1 ICA1L XRN1 EDEM2 CAPZA1 FRMPD2 DALRD3 ANKRD36 EXOC3L4 RPS26 HARBI1 KIAA0586 ACKR3 ATP5MC1 TAF5 MBD5 GNA12 ZDHHC8 CDC27 GNL3 CYP26B1 PTCH1 SVEP1 PLS1 ARL14EP ABLIM3 GJC1 FBXO16 NDUFC1 CAMTA1 QRICH1 FANCC DEFB107B DHRS7 SUOX XRCC5 SNF8 RNF7 OTOGL SP1 EML2 HSPB6 PLCD3 FNIP2 TRAP1 NDUFS5 RELN PILRB FOXD2 USP46 PPM1M MYO18A CNTN2 FZD3 SPCS1 ACIN1 PREB DAG1 CDCA2 IL34 STRBP TMEM89 CDK5RAP1 KPNA2 WDR6 DEFB103B ANKRD36B STIL FOXP1 DDB2 KANSL1 NDUFAF3 SHTN1 COL2A1 CCDC3 SLCO1A2 TRIP11 NSF SLC47A1 ITGB7 CCDC88C RASL11B RAPSN SEMA3G HDDC2 CAMSAP2 NCAPG CAMK2N2 STRN KIAA1755 ITIH1 NCKIPSD DAB1 PRICKLE1 ZNF705B UQCRC1 HINT3 CNGA3 IPO13 CCDC43 SPRYD3 BORCS7 SNX24 UBE2U SLC6A7 PLK3 CRY2 PRR30 PRICKLE2 DOCK9 SLC35F6 PTPN1 FRMD4B AP1S1 NUP43 RP1L1 YPEL3 SLF1 PROCR COL7A1 BUD31 ATP5MK SUPT3H B4GALT4 ARHGAP27 LATS1 FAM53B ERVMER34-1 FBXW11 C8orf82 ERI1 FOXH1 UBE2V1 ELOVL7 SLC6A20 NAA25 DAD1 ERCC8 AMT SOX7 FMNL1 C17orf58 PPID MAST2 TRIM46 ADAM11 FMNL2 TRIOBP ULBP2 UGP2 SPECC1 MAP3K12 CORO1C PFDN1 KATNA1 PRKAR2A THBS1 MICALL1 PCBP4 VWA5B2 MAPK8IP3 FBXW12 MACF1 PPP2R2A CGREF1 TAB2 RBM23 NEURL1 UNK GIT1 TTLL10 NUAK1 KMT2E GULP1 XKR6 ROBO2 ALX1 SPAG17 EMILIN1 TMEM167A PITPNM2 NCOA6 XRCC4 MOV10 P4HTM TANGO6 ITIH4 CUX1 CCNK SFR1 PRDM5 PRMT5 COMMD7 TRMU SPAG11B CCDC172 MLLT10 RAB5B ZBTB4 ENTREP3 ARMC3 C3orf62 MAPT MED15 SPPL2C UBE2L3 ARL17B DBF4B LINC02210-CRHR1 ENO4 WNT3A PRAG1 ARB2A ZAN NYAP1 ST7L UNKL WWP2 ARIH2 FAM170B NR3C2 GATA4 TARBP2 OGFOD2 HMGA2 CFAP57 ZFTRAF1 FGFRL1 PSMD6 CENPA WDR12 HSPA12A IER5 SCAMP2 MSRB3 PIANP TRMT11 EXOSC2 KIFC2 ANKRD54 FAM13A SEM1 TMEM214 SALL1 ATXN2L SLC36A1 MEIOC TSC22D4 TRIM4 HEY2 SPRY2 PRR23D1 FOXC2 STIMATE-MUSTN1 H1-0 GIP RPL6 PINX1 NISCH CCDC91 TNKS COL5A2 NPFF RSPO3 GPX1 BNIP3L ERBB3 VAX1 PI4KA BLK EFCAB5 FBXW10B ASH1L IQCE ANKRD13B WARS2 COL26A1 CDKN2B GINM1 AMBRA1 CPAMD8 PRR13 ARL3 DNAJC27 EIF3L DPYSL5 LAMB2 TFDP2 YDJC PAX6 GALR3 RUNX2 PKDCC C22orf23 SERPINB1 HBEGF ATXN7 PCMT1 CDC25A MDH1 NAXD ZIC1 PTMS APOC1 MAP1LC3A SCUBE1 TGOLN2 SNAP29 USP19 RFTN2 MTRFR DRC11 AJUBA MAFF IKZF4 GYPA MDK ZBTB16 AS3MT ALPK1 SP7 LGALS9B ELP4 PBRM1 ANO2 FAM120B GLYCTK CORO6 LCORL CYP4Z1 DAAM1 EME2 ALDH1A2 IP6K2 WBP1L UQCC1 PTPRZ1 GCAT CIMIP7 FADS1 MICAL2 TRIM16 FAM167A MRPS35 CHIC2 ADAP2 EIF2AK4 ZNF286A COMMD3 BPIFB1 ITIH3 CENPW TBC1D30 PGAP1 SFXN2 PGM1 CSK MADD ECE1 IHO1 UBE2Z SLC6A15 RALGPS1 ECH1 AMHR2 HAUS4 VCAN ATP5MC2 ABHD1 ARL6IP4 MTHFSD MAPRE3 FOXE3 CELA3A ATF7 HSPD1 MSRA VSTM4 MTMR9 ARHGEF2 TPD52L1 SLC25A20 ZSWIM2 PRDM16 PPP2R3A CYP46A1 PLEKHM1 EIF4G3 PRTG SRA1 ZC3H6 RAET1G SEMA4G C1QA STX6 ARID1B SCFD2 SSH2 TCTA MRPS34 CRHR1 RUSC1 CCDC150 DEFB4A LHPP KRT6A DNMT3B STH BCAN NCK1 NPAS1 AAAS LRRC37A REEP5 IGFBP5
Column: 41467_2023_43567_MOESM3_ESM.xlsx-S1-Unnamed_2
Caption: represented 318 non-redundant genes, 157 genes for CT and 86 genes for NDI (Table **S1)**  Supplementary Tables

Genes (27): STH NSF TNKS ARL17B PLEKHM1 GINM1 MTMR9 FMNL1 KANSL1 LRRC37A CCDC43 PRAG1 CRHR1 MEIOC MAPT BLK SPPL2C KATNA1 EFTUD2 LINC02210-CRHR1 ARHGAP27 XKR6 LATS1 FAM167A DBF4B RP1L1 FOXD2
Column: 41467_2023_43567_MOESM3_ESM.xlsx-S2-Supplementary_Table_2_Overlap_of_significant_genes_between_three_MRI_metrics; 41467_2023_43567_MOESM3_ESM.xlsx-S2-Unnamed_1
Caption: represented 318 non-redundant genes, 157 genes for CT and 86 genes for NDI (Table **S1)**  Supplementary Tables

Genes (580): FES C2orf69 LRRC37A PRPH2 PTPMT1 PSMG3 ARL3 DPYD HARBI1 CBR4 TNR SIKE1 BSN DGKH GLB1L2 HARS1 PRMT1 CYP17A1 GLT8D1 ETF1 ATP6V0A2 ALMS1 CTDP1 TRIM35 KCNH3 BORCS7 CEP170 SCARF1 TRAF3IP2 LRP1 PPIP5K1 CDH11 ZMAT2 MYH15 SFXN2 OGFOD2 ZNF536 NSD3 KIAA0319L ACTR5 IK CABP1 HS6ST3 APBA1 DRD2 TMEM232 KMT2E MUSTN1 HSPE1 KLF6 IGSF9B DNAH7 CBFA2T3 MACROD1 DYTN PYCR3 LINC02210-CRHR1 MRM2 WDR73 BAG4 MARK3 TLR9 AS3MT CEBPZOS CRTC2 SPPL2C PRKD3 PRR12 SLC32A1 PGAP1 ASH2L GATAD2B GARIN6 DARS2 RPL13 AKAP1 ST3GAL3 LSM1 AMBRA1 MAIP1 GNL3 COL18A1 XRCC6 PCDHA10 BRD1 INTS1 ZBED4 CENPT MON1A ELAC2 AKT3 DND1 ELL3 MAD1L1 ALPK3 SPATS2L STRC FKBP8 NDUFA2 PARD3 EMILIN1 RILPL2 SLC27A3 ACE PCBP4 RC3H1 PCDHA3 ZFYVE21 CRY2 MYT1L REEP2 SFMBT1 TM6SF1 SLC9B1 TRIM8 TEF SLC39A1 PGM3 CARD19 HIP1R TWF2 TECPR2 NOLC1 ZNF778 ADAP1 RBM6 CCDC150 MAPK3 ZCCHC8 CALB2 PTPRF TYW1B DDB2 PPM1M CINP NT5DC2 PARP8 ADCY2 STIMATE-MUSTN1 CATSPER2 HYKK SGTA RAB11FIP5 CHRNB4 AGBL2 MANBA VRK2 ATF7IP FXR1 PLXNA4 OST4 MSL2 YTHDF1 HAPLN4 RRP9 PPM1F FOXP1 RERE XPNPEP3 INPP5D RD3L ZFTA TGFBR2 FMNL1 PEX6 DGKZ LRRC9 MDK PCDHA11 NAA40 NT5C2 PEX10 CHADL SP7 SERF2 PPP2R3A TRAIP DOP1B BCL7A CYP2D6 DPYSL5 GID4 TTYH3 MROH5 SDCCAG8 KCTD13 TP53BP1 MARCKS ITIH3 MLXIP ZBTB37 PCDHA8 SRF NGEF DPYSL2 TFAP2D C10orf95 SLC28A1 ZNF365 PTP4A3 CDC20 PLXNC1 CACNB2 IFT81 NDFIP2 NCAN QRICH1 PPP1R13B PLEKHM1 PCGF5 C16orf96 ROBO1 NUP210L ARHGAP27 ZNF506 ITIH4 KCNN3 GABRA2 MFAP3 EFNA5 ZMYM4 SLC4A9 PCDHB2 MAP1A B3GAT1 YWHAE IFT57 MAU2 GRIA1 ILF2 INA ESAM GRAP2 ATG16L1 GLYCTK SETD1B PPP2CB CSTPP1 CTNNA2 MVD CCDC43 GMIP KDM4A PCDHAC1 PEX16 CKMT1A HIRIP3 FAM20B ERBB4 STH PHETA2 CYBA SIPA1 KMT5A DNAH1 SLC39A8 PCDHA5 FAM120AOS SCAF1 CDHR4 RNF123 SNX32 COA8 CACNA1C CALN1 PBRM1 LETM2 RPTOR DOCK6 CCDC62 TBC1D15 SCARB1 RPEL1 MARK2 GIGYF1 TRMT9B ZSCAN2 ARHGAP1 MARS1 ZNF592 SATB2 NPRL2 ALAS1 MATN4 SACK1F BNC1 MSANTD2 CSDE1 TMEM161A EGR4 TCTN1 ZNF354C PLPP5 THAP3 MAPT WNT8A GALNS HARS2 ASTN1 HSPD1 CENPM NPTXR MAP3K11 MYO16 DNAJA3 DAZL ARFGAP2 NRBP2 ALG10B SNU13 ARTN HTR7 NFASC FUT2 C12orf76 SMDT1 ARL6IP4 BABAM2 CRHR1 OXNAD1 RSRC2 YWHAB DCLK3 FRMD5 DOC2A PCDHA1 GDPD3 RWDD2A PCDHA13 NALCN SELENOH KCNJ13 MAPRE3 TBX6 CPEB1 ANAPC7 TRMT61A TXNL4A SRPK2 EIF2AK2 UQCC5 TKT TMCO6 DDHD2 KCNG2 PCDHA12 TLCD4 PTK2B FBXW12 BHLHA9 PHF7 MED8 CNNM2 FIMP1 TYW5 GALNT13 PDIA3 CLCN3 PPP3R1 ZNF407 TMEM219 CIMIP7 APEH TCF4 PCDHA6 TPH1 CRK CNTN2 NEK1 KDM3B PLPBP CACNA1D FTCDNL1 CDH16 NOSIP TMED2 CTNNA1 EPSTI1 CREB3L4 EYS NUS1 DNAJC19 TBC1D5 RHCG CDK2AP1 CHRM4 GOLGA6L4 FAM135B CENPL STIMATE HCN1 HCAR3 WDR55 STAG1 ITIH1 RBM26 GRM1 CHRNA3 NAGA ALDOA RILP C1orf87 IFT38 BRD8 SPPL3 GATAD2A ATP5MJ ZBTB48 SDK1 WBP1L CEBPZ GOLM2 HNF1A SUFU ATP2A2 MAPK7 PCDHA2 SUGP1 WDR81 PTCRA PACSIN3 PLA2G15 CXXC5 SEMA3G PCDHAC2 PCDHA7 CYRIB GSX2 SMG6 SPCS1 ABCB9 PIEZO1 MPHOSPH9 CDC23 APBB3 ATG13 ACR FAM216A SMIM12 SPINDOC TRPC4 ACACB AP5B1 CHRNA2 COX8A ZSCAN29 IRF3 TMX2 FANCA HYI SIAE SERPING1 YOD1 COL6A2 RFTN2 TEX50 PRPF8 MEI1 EMB TMEM62 IFRD2 ARPP21 SLC6A9 ATAD3B SETD6 BAG5 CKB CNOT1 AGO1 FURIN RANGAP1 PARK7 PBX1 INPP4B CLU ANKRD13A COQ10B MAPDA MRTFA TUBGCP4 BCL2L12 TOX SLC35C1 CGB7 GPN3 ESRP2 NMB NDUFA6 NSF UBE2L6 ELFN1 YTHDF2 IL20RB SLC9B2 NCK1 ARPC3 KCNQ5 SPCS3 PLEKHO1 ACTL6B CHRNA5 H4C15 STRN AGO3 PTBP2 PLA2G1B NDUFAF7 L3MBTL2 TTC12 C1orf216 ARHGAP40 LRRC4B DENND4B ACVR2A NFKB1 FAM120A STARD9 GTF2A1 PALS2 PCGF6 FOSL2 PRRG2 ALG12 GALNT10 SIPA1L1 PSMD9 NFAM1 CREB3L1 ATG2A OR5B21 KLC1 CUL9 CFAP251 TSSK6 HVCN1 MRPS30 CKAP5 HYPK BDNF MAFK POLDIP3 ARMC1 DGKI CFAP57 PITPNM2 SZT2 NISCH AKAP6 YJEFN3 NEK4 GSDME RAD9B SNX8 HPF1 PCDHA4 NEU2 VPS45 SLC68A1 FOXG1 XRCC3 IVD PREB FANCL ORC5 FCGR1A MTRFR FANCI KANSL1 SBNO1 TM6SF2 TAOK2 WBP2NL SERPINC1 PPP1CC SLC23A1 ANKRD44 STAB1 ZMYM1 IREB2 UBE2D3
Column: 41467_2023_43567_MOESM3_ESM.xlsx-S5-Supplementary_Table_5_Genes_significantly_associated_with_schizophrenia_identfied_with_H-MAGMA
Caption: represented 318 non-redundant genes, 157 genes for CT and 86 genes for NDI (Table **S1)**  Supplementary Tables

Genes (61): PREB OST4 STIMATE-MUSTN1 CCDC43 MAPT LINC02210-CRHR1 ARL6IP4 NISCH FMNL1 EMILIN1 SPPL2C CRY2 ITIH1 CNTN2 MDK HSPE1 GNL3 SP7 NCK1 DPYSL5 STH HARBI1 DDB2 CFAP57 OGFOD2 ARL3 GLYCTK PPM1M STRN FOXP1 KANSL1 NSF PPP2R3A PLEKHM1 ITIH4 SEMA3G WBP1L BSN PGAP1 CCDC150 CIMIP7 HSPD1 PHF7 PITPNM2 BORCS7 KMT2E MAPRE3 AMBRA1 MTRFR CRHR1 AS3MT PBRM1 SPCS1 RFTN2 ITIH3 QRICH1 FBXW12 SFXN2 LRRC37A PCBP4 ARHGAP27
Column: 41467_2023_43567_MOESM3_ESM.xlsx-S7-Unnamed_2; 41467_2023_43567_MOESM3_ESM.xlsx-S7-Unnamed_3
Caption: represented 318 non-redundant genes, 157 genes for CT and 86 genes for NDI (Table **S1)**  Supplementary Tables

Genes (181): VRK2 MTRFR ARL3 OR5B21 ARL17B MEI1 APEH ARPC3 MAPT AMBRA1 CREB3L4 PCGF6 PTPMT1 NAA40 SCAF1 COL7A1 PITPNM2 NEK4 CSTPP1 NDFIP2 DGKZ HARBI1 MAP3K12 NME6 GLYCTK PCCB PHF7 RANGAP1 ZIC4 AS3MT LRRC37A PACSIN3 NUP210L ALAS1 WNT8A TLR9 SEMA3G MAP4 SLC39A1 SDCCAG8 AMHR2 FKBP8 ITIH4 LRP4 TRAIP GNL3 EDEM2 TPM3 ITIH3 COQ10B KMT5A TEF CNNM2 TAF5 CYRIB CELSR3 ARHGAP1 CHRM4 PLEKHM1 BRD8 CDHR4 INA GLT8D1 BORCS7 IHO1 NT5DC2 BSN NPIPB11 NSF IL20RB NDUFC1 DNAH1 ITIH1 ATP5MK USP4 HSPE1-MOB4 NCK1 ARHGAP27 ZCCHC8 PCBP4 FBXW12 CYP17A1 PEX16 QRICH1 STAB1 SLC27A3 MUSTN1 STAG1 PPP2R3A NT5C2 NCAN CDC25A PLXNB1 C10orf95 IP6K2 HIP1R SBNO1 SUFU OGFOD2 MEIOC MSL2 UQCC5 SP7 FMNL1 SPCS1 IMPDH2 CDK2AP1 MARS2 AHCY NFASC DENND4B FOXP1 SMG6 NDUFAF3 RNF123 DPYD FRMD4B ATG13 FOXO3 DDB2 HSPD1 RPEL1 SFMBT1 SP1 PRKAR2A DAG1 KRT6A ARL6IP4 ZBTB18 CCDC62 NISCH HVCN1 USP19 CIMIP7 STIMATE-MUSTN1 STH PPM1M HOXA4 CCN6 LRRC9 ZBED4 PGAP1 AKT3 WBP1L ELOVL7 SFXN2 TMED2 CRK RSRC2 PHETA2 CCDC150 ANKRD44 HSPE1 SELENOH ARIH2 CRHR1 ST3GAL3 SLC25A20 DAAM1 RRP9 YWHAE ILF2 UQCRC1 PTPRF CKAP5 CCDC43 STIMATE RHOA SRPK2 RFTN2 KDM4A TRIM8 GATAD2B PBRM1 NCOA6 KMT2E MDK SPPL2C KANSL1 NFIA SNU13
Column: 41467_2023_43567_MOESM3_ESM.xlsx-S14-Supplementary_Table_14_List_of_genes_with_highest_contribution_to_covariation_of_brain_structure_and_schizophrenia
Caption: represented 318 non-redundant genes, 157 genes for CT and 86 genes for NDI (Table **S1)**  Supplementary Tables

Genes (180): SLC35F6 TRAIP CCN6 WNT8A CKB YJEFN3 CCDC43 PDF AGBL5 SMG6 GNL3 NFASC USP4 GRIA1 FMNL1 CGREF1 SPAG11B NISCH ASS1 IMPDH2 ARL17B DPYSL2 DGKZ USP19 FBXW12 ALAS1 FOXP1 CSTPP1 DDX59 MAPK3 MRTFA SLC22A7 NT5DC2 SPATS2L MAPRE3 BAG5 NPIPB11 SECISBP2L CUL9 MFAP3 LRRC37A TTBK1 LAMB2 GLYCTK MAP4 XRCC3 SCAMP2 PLCD3 CPEB1 OST4 MARK3 KCNN3 CRK PTCRA TMEM219 MAU2 PLXNB1 EXOC3L4 DAZL CKAP5 IHO1 PCBP4 UQCRC1 SPPL2C MAPT CRHR1 RNF123 ATG13 TMEM214 LRP1 PLA2G15 SUGP1 NIP7 NDUFAF3 SEMA3G DAG1 MYO16 AMBRA1 MSRA SLC27A3 RC3H1 PRICKLE2 GALNT10 RELN PRPH2 NCK1 PREB SLC68A1 PRAG1 TCF4 CELSR3 BORCS7 C10orf95 GMIP ARIH2 ORC5 PPP2R3A ZNF506 NOLC1 SATB2 GJC1 KCTD13 CEBPZ PEX6 SHISA5 EIF2AK2 ITIH3 MACF1 TRAF3IP2 GATAD2A CDC25A FOSL2 CIMIP7 PACSIN3 CARD19 NME6 NSF SLC25A20 ERI1 DDB2 ITIH1 IP6K2 PPP1R13B ANKRD36C STRN CYP1B1 FKBP8 CCDC150 COA8 PLEKHM1 APEH PPM1M TLR9 DPYSL5 ATP5MJ DDHD2 TM6SF2 PRDM5 QRICH1 KANSL1 TMEM161A GATAD2B COL7A1 ARHGAP27 PGAP1 SLC26A6 STH TRMT61A MEIOC PHF7 SUFU KLC1 ITIH4 RHOA NCAN CDCA2 BSN GDPD3 AS3MT IGSF9B TNKS ATP6V0A2 CENPA VPS4A CCDC71 MDK PTPMT1 EMILIN1 ZFYVE21 FAM120A MTCH2 UTP4 MMP24 PRKAR2A PBRM1 UQCC5 TEX9 YWHAE CNTN2 CLU
Column: 41467_2023_43567_MOESM3_ESM.xlsx-S14-Unnamed_3
Caption: represented 318 non-redundant genes, 157 genes for CT and 86 genes for NDI (Table **S1)**  Supplementary Tables

Genes (182): KANSL1 MTCH2 CUL9 IP6K2 AQP6 CYSTM1 L3MBTL2 BSN RSRC2 FIP1L1 MAPT STAB1 PRKAR2A APBB3 MSRA CHADL CIMIP7 ZCCHC8 IMPDH2 CELSR3 KLHDC8B CDC20 PTPRF ARHGAP27 THAP11 NME6 ZNF408 KDM4A ERI1 PCDHA1 MAP1A SPAG11B FBXW12 PPM1F RIPOR1 WDR6 AGBL5 SMARCD1 TEF GIGYF1 ARIH2 CKMT1A POLDIP3 GATAD2B TBX6 PTPMT1 SPCS3 ALG10B STH WDR55 SMLR1 UQCRC1 PBRM1 QRICH1 ST3GAL3 CTRL ABITRAM OGFOD2 SLC27A3 USP19 CRK SEMA3G IK PITPNM2 SLC12A4 AS3MT PRAG1 CCDC43 PGM3 TOX LRRC37A ATG13 LRP4 CATSPER2 DPEP2 MEIOC XRCC6 NDFIP2 ZSCAN29 GJC1 GFOD2 ARTN PHF21A TMEM62 CUL3 TMEM200A CREB3L1 RANGAP1 MYO15A EDC4 CRY2 PEX16 FIMP1 EIF4EBP3 SLC35C1 PSMB10 PSD2 EP300 CCDC71 DND1 SZT2 PLA2G15 HARS1 NT5DC2 HARS2 COL7A1 HCAR3 ARL17B ATG16L1 NDUFA2 CERS5 PLEKHM1 CFAP57 ZMAT2 TMCO6 DGKZ ELL3 ZFYVE21 RBM26 MED8 PCDHB2 UBE2D2 CYRIB NISCH MAP4 CD14 GNL3 SCFD2 SERF2 NFATC3 ACO2 PPIP5K1 YWHAE SPPL2C PCDHA5 NUTF2 MAPDA PCDHA4 ESRP2 PLXNC1 CDC25A PLXNB1 DDB2 FMNL2 EPB41L2 PCDHAC1 HYI TIE1 FYN PHF7 SLC4A9 CSTPP1 PDIA3 RBX1 NDUFAF3 SHISA5 CENPM ARFGAP2 PCDHA7 LCAT CENPT NSF SLC26A6 FMNL1 PCDHA3 PCDHA8 DNAJA3 GLYCTK CKAP5 AGBL2 PRMT7 CRHR1 NGEF CCDC62 XPNPEP3 ESAM TSNAXIP1 LFNG ATPAF2 TNKS IHO1 ANKHD1
Column: 41467_2023_43567_MOESM3_ESM.xlsx-S14-Unnamed_6
Caption: represented 318 non-redundant genes, 157 genes for CT and 86 genes for NDI (Table **S1)**  Supplementary Tables

Genes (1079): BABAM2 CTRL COL7A1 ANKHD1 TPD52L1 GATAD2B SLC45A3 TRIM4 GOLGA6L4 SIX5 PRDM16 ERI1 TRIM8 ACTN4 PLA2G5 PTPMT1 DND1 DMPK DSTYK MACF1 AZGP1 APH1B AKT3 RYR1 ZHX3 C17orf58 CYRIB BRWD1 SLC68A1 SREBF2 PLCG1 ARL9 PCDHA1 RANGAP1 MAP4 EFS HOXA7 HECTD2 CIRSR RNF43 ZNF705B GRN RAPSN SHISA5 MICAL3 CDHR4 ZNF408 SCLY SPAG11B SNAP47 SPTBN2 SPCS3 CREB3L1 C1QTNF4 EPHA8 PRAC2 DIPK1A AAAS PKM ZBED4 MBOAT4 FUT1 ELL3 APBB3 F2 MYH6 ZSCAN29 ZNF143 CENPW CAMTA1 BATF3 ZKSCAN5 CREB5 TRMT11 GALNT10 PREB GIT1 TMEM131 WDR12 PTPRF TGOLN2 CARD19 ALG3 NSF NEIL2 SLC12A4 ARL17B EDC3 PIERCE2 UBAP2L PPP1R15B MED20 PPIP5K1 MYCL PCDHB2 NUP210L RSPH6A SEMA4G CPEB1 ADCY3 MS4A6E RIPOR1 DEFB4A AGBL5 MYO18A URI1 CELSR3 GFOD2 GPS1 ATP1B3 CR1 FAM219B TTLL6 OR6Y1 ALAS1 ATP6V0A2 WDR55 GJC1 ULK3 PPP1R13B CNTN2 PTK2B MAPK8IP1 MAPDA OR6Q1 MARK2 C22orf23 COPRS GP9 STIMATE SRPK2 GNMT GLG1 MSRA BPIFB1 ITIH1 UBOX5 LFNG PLK3 STARD7 AQP6 SLC39A1 HP1BP3 ARPC1B RSRC2 DNAH1 VASN FGF21 SUGP1 LCE2B UQCC5 CAMTA2 FAM20C ECE2 PSD2 NOB1 GGCX FADS2 EMILIN1 KHK YWHAE ST3GAL3 SLC25A20 OR51V1 SYT13 FOXO3 UBE2B IQCK CPNE8 ATP5MC2 DDI2 ACTR1B HSD11B2 NDUFA2 ZIM2 EDC4 GNL3 NPR2 C8orf74 ARIH2 EIF4EBP3 SLC4A3 BOLL KIF18B LARGE2 COL6A1 UPF3A CEBPZ HERC1 FKBP8 TFDP2 TM6SF2 CNPY4 CSTPP1 PTCRA TRIM37 POLR1G GOSR2 JPT1 DOC2A UNC5A SPRY2 PPM1M ATG16L1 PRR13 ARL3 NISCH MCM7 KNOP1 CENPP ESPNL CDKL1 SPAG4 ITIH3 CDK2AP1 UHRF1 FBN1 MS4A2 PRKAG1 MYBPC3 MBTD1 ATG13 MEIOSIN PGM3 CLDN23 PSMB10 ITCH OR6N2 SPON1 LPIN3 NSD2 AMT CCDC150 PRDM5 DEFB103B ARTN PTPRJ HAS3 MXI1 MFHAS1 GRIA1 ADRA2B OPALIN PNMA2 ARFGAP2 DNAAF19 FMNL2 KMT2B HPR PPP2R1B ABHD1 KMT5A RNF7 DBN1 HARS1 SC5D ISYNA1 ACD KLHDC8B ELMOD3 SLC36A2 CYP11A1 PRXL2B NKIRAS2 TBX6 FAM131A PCDHA3 VPS4A ZNF789 RNF123 SPRYD3 DEFB118 DHTKD1 ZBTB18 STK4 SATB2 SLC6A4 ESR1 ACSM2B PI4KA WBP1L ANKRD52 NQO2 USP19 PBRM1 COG8 DNAJC10 SUSD3 ALG10B SVEP1 CIMIP7 IGFBP5 RPS6KA4 ITIH4 DNAJC4 RP1L1 DMRTA2 PIGR ARB2A VPS35L VRK2 NEURL1 WDR6 CYP1B1 IL34 MORN5 SEMG2 CLCN1 SFMBT1 SNTB2 MMP24 PIGU ARHGAP27 TRAF3IP2 ZNF761 PRTFDC1 RAB5IF PRICKLE2 ZMYND11 ZKSCAN1 GTF3C5 PCDHA8 PLEKHB2 LAMC1 PLS1 SCFD2 ZFP90 DCAKD SMLR1 C15orf40 PRAG1 EIF4G3 YRDC PLEC PICALM GIGYF1 MTHFSD DEFB136 APEH COQ10B TMEM127 PDF AUNIP SLC35C1 HDDC2 QRICH1 APC DDHD2 CERS5 NDUFAF3 PTPN1 IPMK MRPS33 SLAMF9 PRKAR2A GNGT2 PGC RNF212 ELF2 ZAP70 NDFIP2 UBTF CHAD KLC1 IGSF9B DALRD3 HSPE1-MOB4 MEIOC FGF7 PEAK1 TEX14 PDIA3 OR2T27 OGFOD2 UGT2B11 DENND2B CCN6 HVCN1 BUD31 PCDHB15 TSEN2 TP53INP2 TOP1 B4GALNT3 KAT6B RUNDC3A NDUFC1 IHO1 NARS2 PCDHA4 PTK7 SMURF2 SPI1 CUL9 PPM1E CENPA IPO7 GAL3ST4 CDK15 PCGF6 RHBDL2 ZNF3 TEX9 ARID5A PHB2 SCAMP2 NEURL3 UBE2L3 DGKZ ZCCHC8 FBXW12 LYZL1 MAP1LC3A USP4 PACSIN3 TAOK1 CFAP99 CGREF1 CRY2 SCRN3 TESMIN MYO15A TPM3 CHADL NME2 RCOR2 TSSK6 ATG10 SBNO1 PPP4R3B CCDC62 ZNF624 TPSAB1 SZT2 CCDC43 FSD2 MADD ERICH1 SYNE1 CD63 CENPM OR2L5 GLYCTK PRDM11 GET4 FOXP1 PNKD BIN1 TMEM184C PLA2G2D PLXNC1 OR1I1 FYN ANKRD55 CRHR1 MS4A3 IMPDH2 ZIC1 PRR23D1 ZNF655 C4BPB TRIOBP CZIB SCAF1 TOX TWF2 DAZL ITGA2B SRR ZSCAN30 NPIPB11 LRP1 ISOC1 DYNLRB1 PABPN1 UTP6 ECM2 CBY1 RCOR1 SPPL2C EP300 TRPC3 CDCA2 CCDC25 POLDIP3 ALG9 FBXO46 SLC4A9 CYP46A1 CKMT1A PLA2G6 RHOA PLEKHA6 ARHGAP1 AGK YJEFN3 MFAP3 MRPL45 TCF4 DDX59 TRRAP CHI3L1 CORO6 TMCO6 FIP1L1 IRS2 TMEM219 CUL3 MED10 IP6K2 TRIM58 KIF17 IL1R1 TRAPPC14 PXYLP1 AAMDC TLR9 DPYSL5 MAP3K12 SNU13 OR5B21 AMBRA1 SLC39A13 FAM117B MLLT10 ECE1 NAA40 FRMD8 DPYD PSMC3 STRBP ARHGAP9 SP1 SFXN2 SNAPIN SMARCE1 CDC42BPA CAMK2N2 IQCE NME6 RASA2 TAF5 WFDC5 TRIT1 ESAM RAD51C AGBL2 KDM4A SSBP4 WWP2 RC3H2 SUMO2 SEMA3G SAXO4 TNKS FNIP2 NEK4 FANCC LTBP4 ZBED8L GPC2 GPRC5C SLC44A2 RBM26 CYP17A1 STK24 MSL2 HTR3C GSK3A FADS1 RAB3IL1 TNRC6A HIP1R IGF2BP3 PDAP1 PARD6A HBEGF PDCD11 HSPD1 ATP5MJ ATP5MK SEPTIN14 FIMP1 LZTS2 HTR1D PCDHAC1 ANKRD13B ACO2 PRODH2 KCNC4 ROPN1L RASGRF2 PTCD1 MARK3 SMPD3 NFIA PARP6 CBY3 RBX1 LRRC9 BNIP3L CPSF4 NDUFS3 ABLIM3 L3MBTL2 FAM187A GPNMB FAM120A PARL KANSL1 MRPL11 NUTF2 CRK DBF4B STIMATE-MUSTN1 RRP9 SELENOK GP2 MAPRE2 NT5C MRNIP PHF5A COA8 IL31RA CARF LRRC37A LACRT ENPP2 NOLC1 SMARCD1 NCAN RAPH1 PGAP1 MAP1A PLEKHO1 KCTD19 HYI LINGO1 CCDC3 NMT1 HSPE1 LRP4 ITGB7 ZNF506 KPNA7 BCL9L ESRP2 XRCC6 SQSTM1 RELN CENPT HMGA2 DPEP2 WNT9B GPATCH8 REEP5 CATSPER2 IK EML2 XKR6 SLC22A7 PRADC1 SLC35G5 BAG5 GFAP FCGR1A SGSM2 TMEM200A ATP6V1B2 TUT7 IGIP CISD1 ANKRD36B UGT2B10 GCAT LHPP LRRC36 SPCS1 PEX16 SETD9 CDC25A FAM171A2 OPA3 C20orf144 TSNAXIP1 EWSR1 ENKD1 PRPH2 MAPK9 EPOR GATA4 DMWD DDIT3 IL6ST CAPZA1 XTBD1 MAST2 CSAD OR2L2 GPBP1L1 BRAT1 CFAP210 ZNRF4 BORCS7 ERCC1 CPSF2 CA2 BRD8 NFATC3 PPL COPS6 PPP1R13L MTMR4 HDAC7 BTBD1 SLCO1A2 RAD23A MAP1S INA SEPTIN4 ACIN1 CLU MAPT PILRA PLEKHM1 EDEM2 ATPAF2 TEK BRD3 FOSL2 CYB561 TMEM9 PHB1 WNT8A ACBD6 ZHX2 HOXA4 UBN1 LAMTOR4 LAMB2 PCBP4 CELF1 MAPRE3 PPP2R3A SMCR8 NT5C2 MEI1 EFCAB11 KIF14 RSPO3 PCDHA5 PI3 NFX1 XPNPEP3 HIGD1B SNX24 TIGIT STARD9 DDB2 SOCS1 SLC48A1 TET2 ASS1 KRT6A MS4A4A ANKRD36 HAPLN2 GPAT2 TRMT61A EIF2D CALD1 XRCC5 SLC26A6 DDC GDF1 KMT2D TEF SNX9 CFAP57 OSER1 TTLL2 C10orf95 PHF21A PHF7 CCND2 MED8 PHETA2 TLK2 HHIPL1 IL20RB PLPP6 SSBP2 PIAS4 BAIAP2 PPP1CA UNKL ARPC5 OST4 SLC71A2 ABITRAM TMEM62 NCAPH ACSL6 GLT8D1 MEPCE HARS2 PPP2R5D MYO9A PLA2G15 WIPI2 TJP2 ELL IL6R MS4A4E MTCH2 NCK1 PLD1 ATP6V0D1 SPATA2L ASTL MARS2 MPI GALR3 MUSTN1 MYO16 STAG1 C16orf86 ARPC3 RAB11FIP4 NIP7 ICA1L ESRRA DAG1 CRLF3 PRMT7 PROCR SLC27A3 LRRN2 NCOA2 SELENOH ANKRD44 LMBR1L ANP32B TMEM161A FAM227A TMEM258 PPP2R2A CYSTM1 TMEM61 DDX28 MED4 DESI2 MAP4K2 DENND4B TTBK1 FREY1 ORC5 AS3MT PCCB BMP8A DNMT3A SLC4A11 EIF2AK2 RPEL1 ZIC4 DEFB107B AXIN2 DAAM1 RPS6KA2 VWA5B2 NUP160 TTC34 NGEF APOC1 YPEL1 NCAPG UQCRC1 FRMD4B KMT2E PITPNM2 GATAD2A AMHR2 SLC28A3 BTBD18 DYRK3 SLC22A11 GPBP1 LCAT MAPK3 CRIP3 SKA2 EHF COL16A1 MYOM3 PPM1F STKLD1 FERMT2 AASDH EPS15 CELA3A SYMPK ARL6IP4 NDUFS5 STRN ZMAT2 DCBLD1 STH MDK AHCY EML5 MTRFR VPS9D1 TMED2 MS4A1 PFN1 TRAIP YDJC MARCHF10 RAMP1 FAM221A CLEC4E UTP4 EIF1B DDN FNBP4 ADAMTSL4 DPYSL2 EFTUD2 CREB3L4 UBE2D2 RINT1 SPEF1 ACSS2 RFTN2 SRA1 COBL H1-0 KCTD13 LTAP1 PEAK3 NCKIPSD CSK DUSP2 REV1 CDC20 KCNN3 GH2 KIF24 VEZT MTMR9 GGT7 CCDC71 GDPD3 MOB2 EPB41L2 SMG6 NT5DC2 CAMK2G GMIP RGS9 FAM180B PFDN1 TNS2 SMIM22 RPS26 FBXW11 CIAO2A MAML1 TEX264 SLPI ECH1 FER1L5 NCOA6 EXOC3L4 STAB1 TIE1 EVI2B INCENP DAD1 FAM221B SART3 LYRM7 ILF2 ZNF696 RICTOR XRCC3 TNNC1 CACNA1S CHIC2 LY6L MEF2D FOXA3 TMEM184B NTAQ1 EVI2A PLA2R1 DAND5 KRT16 STAG3 HCAR3 RRBP1 BSN MRTFA CD14 TTLL10 SPATS2L ANTKMT C1QA NCOA7 COX5A DUS2 DDHD1 OGN SLC6A1 EMG1 METTL2A AP4M1 BLK SIK2 ANO10 CNPY3 ACSM2A METAP2 SP7 RC3H1 HES5 FEN1 PLVAP ANKRD36C SDCCAG8 STK17B PRSS56 OMG LARP4B PLCD3 NFASC PCDHA7 HID1 SNRNP200 TMEM89 CKAP5 CKB NECTIN2 HARBI1 PVRIG SPAG11A MRPS18A PCDHB10 PEX6 MAU2 SLC35F6 ZFYVE21 POLR3B DNAJA3 PLXNB1 ANKRD18B AGRP ELOVL7 NYAP1 POLR2H SERF2 CNNM2 IGF1 ACTL6B ABI2 ADAP2 CDK4 SECISBP2L BRD3OS HINT3 CHRM4 CAPG ACP5 ZC3H7B FMNL1 TMEM214 THAP11 SUFU FAM167A
Column: 41467_2023_43567_MOESM5_ESM.xlsx-Fig_6_d-Fig_6_D_Intersection_of_genes_pleiotropically_associated_with_MRI_metrics_and_disorders_or_height
Caption: Source Data

Paper: PMC10684873
